Paper: PMC5407814
Source: Rummagene, which extracts columns of genes from supplementary tables. Genes are given as human symbols even where the study used another organism, and not in the table's order.

Column: pone.0176219.s003.xlsx-Full_results_for_46_protein-Unnamed_2
Caption: which all together have 169 SRM transitions, targeting the 63 peptides, are provided in **S3 Table**  The SRM-MS quantitation of targeted proteins.The full results obtained for the 46 proteins, including the 169 SRM transitions targeting the 63 peptides for LCNEC, LCC and SCLC (XLS).(XLSX)  Click here for additional data file
Genes (24): ACTB, ANXA2, ANXA6, APOA1, CALU, FABP5, FABP7, FAS, FN1, FSCN1, HSPB1, KPNB1, MAP1B, MVP, NAPSA, PEBP1, PGS1, PLEC, RCN1, SCGN, STMN1, TIMP3, TRIM28, XPNPEP1
